Paper: PMC9523145
Source: Rummagene, which extracts columns of genes from supplementary tables. Genes are given as human symbols even where the study used another organism, and not in the table's order.

Column: Table1.docx-0-Gene
Caption: Click here for additional data file
Genes (58): AQP8, B3GNT6, C11orf86, CA4, CCL13, CCL19, CCL8, CCR7, CD177, CD209, CD27, CD300LF, CD48, CD69, CD79A, CD79B, CHGA, CLC, CLCA1, CLCA4, CLEC10A, CPA3, CSF3R, CST2, CXCR6, EBI3, FCGR3B, FDCSP, FFAR2, FOLR2, GFI1, GUCA2B, GZMM, HEPACAM2, IGLL5, IL2RA, IRF4, ITLN1, LILRA5, LRRC26, MS4A12, MT1M, MZB1, POU2AF1, S1PR4, SELP, SI, SIGLEC1, SLAMF7, SLC37A2, SLC4A4, STX11, TFPI2, TNFRSF17, TPSAB1, UGT2B15, VNN2, ZG16
